Source: Rummagene, which extracts columns of genes from supplementary tables. Genes are given as human symbols even where the study used another organism, and not in the table's order.

Genes (5): CYP3A4, CYP1A2, CYP2C19, CYP2C9, CYP2B6
Column: main.nxml-Table_2-Metabolic_pathways

Paper: PMC10958220
